Paper: PMC8263000 (part 1 of 2)
Source: Rummagene, which extracts columns of genes from supplementary tables. Genes are given as human symbols even where the study used another organism, and not in the table's order.

Column: mbio.02683-20-sd004.xlsx-ZAP_eCLIP_human_forward_peaks-gene
Genes (1922): MGA, PTPRF, RAB21, MIB1, PLEKHA1, KLHL29, PDXK, CCDC117, RPS18, STAG2, CRYBG1, RYR2, ACTR3B, TECR, FBXL7, ADAM15, MKRN2, GRK6, SNX17, ZEB1, SOX4, KCNK4, RPA1, BRI3, PRIM2, KIAA1217, PLS1, IFIT5, ERC1, TMEM181, CD44, LMO7, UCHL1, RNF4, HTT, SCAF8, MCF2L, MBNL2, CEP192, CANX, G6PC3, HSPB8, MRPS6, UBE2K, PDPR, UBE2Z, SLC7A6, DSP, SLX9, REEP3, AGPAT3, TSKU, PKN2, COQ10B, AHCYL1, ABL1, CAPN15, IFIT3, MON1B, GRK5, AAMDC, TRIM44, LRRC42, SGPL1, TPRG1L, ESYT1, RHOQ, RIMOC1, RPS15, IFI35, KCTD5, ITM2C, ATP6AP1, CDCA8, ARHGAP11B, RNF26, ECE2, MGAT2, ZBTB1, TPD52L2, PCCA, NDUFB4, LPP, CHD9, POM121, SZRD1, ADD3, ZNF574, ILK, ULK1, GLI2, EIF3L, AXL, BEND6, PDE3A, SRRM1, BCL2L14, EP300, H4C6, FOXO3, USP10, RPL38, EPHB2, RUFY3, VASP, ZBTB48, OSBP2, SYDE1, GRIK2, TRPC1, C5orf24, CXXC5, ZNF213, HMGA1, NPR2, PDXDC1, ARHGEF17, TTC7A, NYNRIN, APLP2, TLK2, TAB2, ALDOA, BACH1, PSENEN, USP53, RWDD1, TMEM263, MICAL2, SMARCA5, C2orf69, GNPTG, SH3BP4, NUDC, RAB5B, ADGRE5, FIP1L1, SART1, ABTB1, EFHD1, TMEM106A, MTREX, ALG1, CENPN, FOXK2, RAE1, CALR, HERC3, TSPAN14, PINK1, C14orf119, MATR3, ROBO2, FRMPD4, CAPNS1, STYX, VPS25, CASP2, BZW2, SPHK1, SH3GLB1, HAPSTR1, RBM3, KCNJ3, WDR6, TCP11L1, ABCC3, NUS1, RREB1, SOX13, NECTIN2, JUNB, GALNT17, TUSC3, DCLK2, GALNT1, RIMKLB, GPI, FAM32A, BCORL1, BANF1, RCN2, NDUFB9, CDV3, MAP7D1, RPL36A, SERPINE1, TMEM98, COL15A1, ADD1, TSHZ2, PDLIM4, USF2, ADGRG7, SNRPA, TAOK2, ZNF623, MED29, CCR9, C1orf21, RNF213, VEGFA, ARPC4, SEC24B, EIF2A, EXT2, TRIM56, TFG, CYBRD1, TMEM38A, DDX18, PMM2, CDK7, PPP1R15A, UPF1, ADGRD1, OS9, RGS20, SYNGAP1, STMP1, CALU, AMOTL1, C12orf57, UBASH3B, EWSR1, PLEKHA2, ITGA3, COL4A2, RAB3GAP1, PSMB3, MGST3, DIPK2A, MAPT, B3GALT6, MT-ND4, RRM2, SHISA4, ADM, CRAMP1, DLGAP4, FGF2, SPTLC3, FPGS, HOXD1, ELK3, HMCN2, FHL1, OSTC, FAM43A, OPTN, LASP1, BMPR1A, CKS2, IFNAR1, NCK2, YWHAH, NSD2, AHRR, MYD88, PLD3, RPS28, TYMS, RPRD2, RPL18A, MGAM, TMEM43, ATP2B4, UVSSA, H6PD, SLC25A3, UBE2E3, PSMB4, MX1, IGF2BP1, RBBP6, ZNF813, LAMP1, GTF2I, QKI, BCL2L2, ACTR3, LIMK1, KIRREL1, ARID5A, COL1A2, OSMR, MTHFD1L, SRC, NRBP1, MAPKAPK3, CPD, AFDN, MGRN1, SPOPL, RPL13A, PACS2, SLC71A2, SMG7, TRAPPC10, MMP17, MORF4L1, VPS13A, RPL36, CHMP4B, HK1, STAM, UBE3C, CCT5, RHBDD2, C14orf132, MEGF8, FNDC3A, FZD7, UBE2I, RPS5, ZNF451, DNM2, PIGT, TMEM165, ERP29, LBH, MT-ATP6, FADS2, GRAMD2B, CHPF2, RBPJ, SLIT2, TSNAX, PHLDB1, SDCCAG8, H1-4, PCNX1, SSTR1, FNIP2, MT-ND5, ARID5B, HSF1, PDIA3, CREB3L1, PLCB4, TIMP1, RETREG2, ZC3H11A, PSMD7, GAPDH, TNFAIP2, BAIAP2, TMEM109, SSBP4, TMEM50A, TGFBR1, GREM1, MX2, RCC1, PTX3, TSC2, TOR1B, TGIF2, IGF1R, ITPRID2, KLC1, TG, GDI1, RNF7, CCL2, CWC27, SND1, PLK3, CACNB3, CEP57, NOC4L, CBL, TSPAN4, SLC44A1, SEMA3F, EIF4H, DAG1, NEXN, COMT, PKNOX1, POLR2A, CDT1, USP5, FBLN2, DESI2, GOLM2, INTS6L, GRAMD1B, ZMYND11, EMP1, ADAM9, ITSN1, CTNND1, MLLT6, KMT2A, NXNL2, MAPK8, CTIF, CTDP1, ATP2C1, BACE2, EIF1, MTO1, NR2F2, PPP2R1A, COL3A1, AGAP1, PRRX2, MTHFD2, KCNK1, PYGB, H2AC20, RAB2A, AIF1L, RNF111, COL5A1, NGRN, KCNC4, RPL34, WDR75, EPN1, CCSER2, ATP2A2, THOP1, GNAI2, ZNF286A, PODN, GPAA1, HSPB1, MITF, PIK3R1, STT3B, ZYG11B, MEF2A, LNPEP, BEX3, BRD2, SMARCAD1, SPCS1, TPM4, AGAP3, PPP6R3, ETS2, CRTC1, LRR1, TNKS, DOCK5, TACC1, SSR4, SYNPO, WEE1, PFKL, CAPN2, U2AF2, APOL6, WASHC4, MSANTD1, DYRK1A, KIFBP, EI24, EHD2, SRCAP, PRMT2, PRSS23, NHS, KIAA0586, BBX, CUX1, SNTB2, GPR173, H2AC13, ATG4B, PAFAH1B1, SP1, RPS26, PNRC1, PRRX1, TRRAP, IFIT2, PTPRA, NUCB1, THRAP3, RCAN3, SETD1A, PSMD2, RCOR1, MAFK, MRFAP1, FSTL3, MICOS10-NBL1, FJX1, YIPF4, STX12, INAFM2, IGFBP6, PSME1, NR1D2, SERPINB8, SH3BP1, FER, SNX25, FBLN1, FBXO7, RPTOR, MTRR, H3C6, BGN, MACF1, SPRED1, ELMOD3, RBM14, PRPF6, CDC25B, RPL11, RPL13, THEMIS2, TMED9, SIPA1L3, RAB1B, TACC3, FDPS, TRNP1, REPIN1, ZNF678, MSRB3, RASSF8, DEGS1, SQSTM1, GNAI1, EPN2, BIRC6, CNTLN, TP53INP2, TSPO, CDK12, ATP8B2, CERCAM, PEA15, PPFIBP1, KDM4B, NFIC, MANF, PEX26, TTC3, PFKP, MAP4K4, XRCC5, MAP2K3, ARID3A, TPX2, HS3ST3B1, ZNF638, ATXN7, NPIPB5, FBXO34, HYDIN, RPL37A, IFIT1, ATP6V0A1, SLMAP, PCYOX1, NRF1, SHFL, NIPAL3, PPP2R5D, PRELP, CDC73, FLNC, ZFAND3, PTPRJ, HSP90AB1, RRP1, HPCAL1, ATXN1L, SERF2, YEATS2, MAP1A, PDCD6, NUTM2D, NONO, DNAJC10, TMEM138, BAMBI, ANO6, RNPEPL1, SIRT1, C12orf75, PBX1, PTMS, PIP5K1A, MFSD1, SPATS2L, ZDHHC16, CTPS1, INPP1, B2M, SLC39A14, SS18L1, SON, D2HGDH, TAGLN, MPZL1, SH3BGRL3, AKAP13, CCND1, DNAJC3, MYO6, FZR1, TRIM8, RECK, HLA-E, NUP93, ZNF580, PPIA, NPEPPS, EXOC6, RPS4Y1, DAB2IP, NAB1, ACKR4, NDST1, DKK1, KDM4A, PIAS1, NHERF2, TULP4, TM9SF4, PTPRG, RAD23B, MARK4, LOXL1, ACADVL, FBRSL1, TUBB, H2BC9, AGO1, RBM42, BHLHE22, PAPSS2, DDX3X, TBC1D24, HMGA2, MT-CO3, PDIA5, TCEAL4, COL6A1, CPSF2, NOG, TPP2, CCN1, H4C14, SMAD3, PRDX4, SELENOT, FBH1, NAV2, NHSL3, GUK1, STXBP5, GPR137C, NRSN2, SRRT, MSMO1, CDC123, GMPS, LAYN, GSTO1, ARCN1, RPSA, PCDH11Y, TVP23B, OBSCN, SMCR8, RAC1, FCGRT, GTPBP4, RPL15, TNPO1, BZW1, SH3RF3, PSMD13, FAM91A1, SPTBN1, PARVA, RPL10A, SEC14L1, RLF, THBS1, PMF1-BGLAP, VPS35L, TES, COPZ1, SREBF2, MARVELD1, H3-3A, CALM1, PKD2, CD274, HNRNPUL1, HSPA4, EHBP1L1, PPP2R2A, MRC2, VAPA, VPS13D, SFT2D2, NACC1, POFUT4, SMTN, TPCN2, MGAT5B, EFR3A, FSCN1, ELN, CPEB4, SHOX, IREB2, GRINA, RGMB, ADGRB3, BICC1, MT-CO2, TMED3, ZMIZ1, WNT5B, ZNF90, SMOX, MTDH, BMP1, MYL9, INF2, BCKDK, TM9SF2, SERPINH1, SPIN1, RPS27A, CTNNB1, DDX46, MPST, GPC1, NAV1, DNAJA1, MIDN, PAFAH1B2, CHD7, WWC3, SMARCB1, SH2B1, IFI16, IGFBP4, DVL3, BAX, CYB5R4, UHMK1, TRIM28, FAF2, FOCAD, MORC3, TBC1D22A, RXRA, PLXNA1, PANX1, RRP36, CAV1, SERPING1, MDH2, GALNT2, IL40, KIF1C, PLS3, SAP30BP, PTMA, MPRIP, XRCC6, ID2, ENTPD7, ISG15, EEF1B2, BASP1, SYS1, PLXNA3, CALHM5, HTRA1, ETNK1, ZNF710, ARID1A, CCT6A, USP11, PKN3, ZMYM4, LIMS1, ARL8B, CD99, KLHL7, CFAP221, KPNB1, TLCD3A, ANO4, ZMYM2, GRK2, TIPARP, INTS8, NRTN, KLF2, HNRNPAB, H2BC14, ZFYVE16, ATP6V0E1, OAZ1, SLC6A8, CMTR1, PTBP1, ACO2, TNRC6B, RAB11B, RAB11FIP3, CDC42EP1, SLC15A2, BMP2K, SLC4A2, COX10, RBM8A, RAP2B, STK35, SETD1B, FAM20B, TENT4B, RALGAPB, TGFBI, BTF3, LRRC8A, LTBR, RPL10, NBPF19, OSBPL6, NME1-NME2, ARF1, DYNC1H1, BHMT2, FKBP2, NOP58, ECM1, PDS5B, UBB, FKBP10, PLOD1, BOK, ZC3H15, EXOC3, YAP1, RHOBTB3, NEK7, COG1, UNC5B, MAPRE3, SELENON, RPL35A, RYR3, PABPC3, PLBD2, STIM1, HHEX, NFIX, ERLEC1, HLA-G, PDPK1, CD9, MSI2, SPG7, SYN2, SMAD6, ZNF865, SLC36A1, PRMT2IP, HECTD2, PAK2, PRKCD, SHOC2, RNF31, EIF5B, PRDX6, TCF7L2, BTN3A1, MALSU1, TRIOBP, RAB40C, CSNK1G2, ALCAM, COPS7A, CTF1, PRKAR1A, PLPP4, KCMF1, POLR1D, IARS2, ATRAID, ZDHHC4, CAPN1, ABCA13, NBPF26, CCNT2, VCL, FRMD8, NR2F1, SSC5D, MINK1, NCOA3, MAPKAPK2, MMP14, KHDRBS1, RSPRY1, PRKCSH, DYNLL2, TCF25, SLC20A1, TMEM147, SKI, SLC52A2, RER1, DNAJC15, NDUFA13, POP1, RHOB, FAM110A, ORMDL2, ETV6, EHMT1, AP1AR, HIVEP1, LARP1, FGF5, SHD, CIC, NAXD, LCOR, SLC16A2, GAS2, TMSB10, PLEKHB2, PCNX3, SUB1, LTBP1, SAMD11, H2AC12, SRP54, GALNT10, HEXIM1, SLC44A2, CAPZA2, LMNA, EDEM1, KCNK13, ZNF275, ZYX, CPED1, GM2A, MT1E, EPC2, CAP1, HRH1, PPDPF, DGKA, AGRN, DCAF7, PNPLA6, PPP1R7, HECW1, C3orf38, RIPK1, FOXC1, FAM120A, PTDSS1, NKAPD1, ATN1, PRR5L, TMEM33, EIF4EBP2, MGAT5, CREB3, LSM11, PCNX4, YWHAB, CHMP2B, DCAF15, GORASP2, ARPC5L, ZDHHC18, CD109, FKBP1C, SP100, CHST3, PGAM1, MIER1, TWIST2, TEX101, SORCS2, IL7R, ATP10D, FMNL2, RAB12, HERC6, SEC23B, LLGL1, H4C9, MYO9B, RPL31, COX6B1, TUG1, MICALL1, PLPPR2, UPF3A, TTYH3, GRN, ATP1B3, TMEM14B, ZMIZ2, IL15, SLC35A4, IL18BP, FST, MNMIP1, NRP2, MEPCE, PAPOLA, CTHRC1, NCSTN, PLAU, ANKRD42, ITPRIPL2, UBL5, VMA21, RORB, PHKG2, DRAM1, FHIP2B, FUS, RIPOR1, GYG1, ERBIN, ASPSCR1, PVR, LAPTM4B, UBE2A, PSME3, ARHGEF1, TUBB6, ANAPC16, STRAP, DOCK1, TNFRSF12A, SRGAP1, MAN2A2, WEE2, NFE2L3, EPAS1, LEKR1, PPM1L, LDLR, COPS7B, RGPD5, TDRD3, GSN, PRR16, IER5, ZNF703, HMSD, AMD1, ATF7IP, MACROD2, ALKBH5, NICOL1, LACTB, GLIS2, DNAJC5, MYL12A, NOMO1, RPL27, AEBP1, ARK2N, NCS1, SH2B3, IER2, CYC1, SCD, APOBEC3F, TMEM132A, MYL6B, DNTTIP1, ZNF444, SOD3, PRDM8, SLC61A1, TWSG1, S1PR3, LEPROTL1, PWWP2B, PHACTR4, MOB1B, NECTIN3, HOXD11, CSF1, PFKFB3, NDEL1, DENND3, GRHPR, NT5E, POLR2B, ATXN7L3B, OPA1, SEC62, POLR2H, RIN2, PLP2, ATP6V0B, PRDM2, COL13A1, EFHD2, CREBRF, TMX1, OXA1L, BNIP3L, SERINC2, ARL6IP5, HIC2, SCARA3, KPNA5, MAP2K7, PPP1R12B, CPSF6, TIAM2, MT2A, SLC2A10, TMBIM6, TLE4, GCNA, CMTM3, SOAT1, LDHA, H2AC8, PRRC2B, FARP1, CD55, TGIF1, FAM81A, CYB5B, ATP6AP2, PHF3, PDE4A, COL27A1, ZDHHC8, PGD, SNAPC2, ERGIC3, USP13, TMEM179B, MBD6, UBA1, MYO1B, RPLP2, AFF1, RAI1, CAPZA1, YPEL5, AP2M1, ZHX2, PEBP1, RRAGA, GHITM, TRIP6, RPL19, EMILIN2, ARID1B, NSD1, SLC12A2, WDR20, RARA, HNRNPH3, MAP2K4, HEXB, H2BC12L, MCUB, TRAF7, ZC3H18, GDF15, LY6E, TBCEL, GGA1, LARP1B, NBR1, PIK3R2, MT1X, OAS2, TXNRD1, GIPC2, DNAJC6, TPM1, ICAM1, CEBPZOS, CTTN, MLEC, TNFAIP1, EMILIN1, SPECC1L, SLC39A7, F2R, NECAP1, BTRC, GLS, RASAL2, AFG2A, LY6K, FUT8, PHF2, TUBB4B, SNRNP70, SLC30A6, FUBP3, ITCH, MARCKS, IQCJ-SCHIP1, PABPN1, OCIAD1, VASN, LRP1, UGGT1, FURIN, CNST, SDC2, QSOX1, ATP5F1D, REST, RAI14, CACNB2, ZNF460, SET, STUB1, MAP1S, EMC10, ITPR3, SCAMP4, PRNP, ZNF592, PACS1, CALD1, ABCD3, RTF2, TANC2, CCT2, METRNL, CNOT9, RPS6KC1, TACO1, GPR162, EIF2AK4, TASOR2, WASF3, MDM2, ZNF189, PRKACB, SMAP2, GTPBP8, MTCL1, HSD17B12, ZNF316, MAN2A1, SLC9A6, TMSB4X, HNRNPA3, TPI1, DGKH, MET, ADGRA2, CRTC3, PAM, MCM2, UBE2R2, MRPL41, PSMD11, UBE2D2, PDGFRA, TIMP3, TRIM13, RCN3, RNF114, JAK2, GSKIP, KLC2, TTC39C, VIM, ARPC2, EIF1B, PHACTR2, RAP1B, RPS3, IL32, CHAMP1, EGR1, PEAR1, UGCG, H2AC19, SNX33, SNX9, TMEM214, RPS21, MFAP3, GABARAPL1, DCUN1D4, DCP2, EIF5AL1, SEC61A1, XPOT, NUTF2, NF1, ARMC9, TMED2, ZC3H7B, YLPM1, AGBL5, KLF3, PRR12, RAB7A, UBA52, RPL5, TET3, KIF1B, PSMD8, HGSNAT, HIPK3, ACTN4, QSER1, SF3B3, UBTD1, MDH1, PSEN1, MOV10, BSG, PURA, AKAP11, SPNS1, SULF1, H4C3, TAB1, MEIS1, ZKSCAN8, NIPA2, ARF6, SQLE, PPP4C, PRRC1, NTF3, CCDC106, SMARCA2, BUB3, TFDP1, CFAP77, SLC29A3, KDM6B, SWT1, MSANTD3, BHLHE40, HIF1A, TDRD7, ARL2BP, COX4I1, CLVS1, ILF3, TBC1D22B, RPS27, RABL6, EXTL3, PCBP2, AGTRAP, MAN2B2, AMY2B, HK2, H2AC11, INPP5A, MED15, PPP1CB, SUFU, MBNL1, RALY, CLEC11A, ANKHD1, ATG7, FXYD5, KPNA6, MACIR, MKLN1, IL1R1, MT-CYB, ZNF609, MYL12B, PCOLCE, CLTA, MAP3K3, NPAS2, CCZ1, DNAJB6, MZT2B, RBCK1, LEPROT, RET, RBM10, SMIM26, CDC34, SUN1, SMC3, ZNF532, MSN, CFH, PNPLA2, IFITM2, SAMD4A, KLHL5, RALA, KTN1, CMIP, PARD3B, IFI27, STRIP1, IGF2R, CEP170B, GDPD1, ERAP2, KATNAL2, TGFBR2, ATAD3B, WBP1L, ZSCAN25, WAC, FLI1, GNB2, PALM2AKAP2, MAF1, TBC1D13, PRKCZ, ABCC1, SLC35F6, UBFD1, LZTS2, DDX50, ZFP91, CD151, DCAF11, ATXN2L, SUSD6, TSPAN33, ZCCHC7, SYNGR2, PTP4A1, TSC22D2, ARHGAP35, SLC16A3, MYPN, FLNB, CHTOP, ASB7, CLPTM1, SNRPB2, SOD1, BRPF3, ATP6V1B2, GPR137, COL6A2, GPRC5A, HLA-A, MED12, FRMD6, WWP1, FAM234A, LGALS1, ATP5MC1, SAP18, NLRC5, MAP3K13, CLTC, EIF4G1, HM13, SEC61B, PRKAB1, NMT1, CDS2, GPD2, TBC1D17, RPL28, PPHLN1, RPL14, XRN2, ANTXR1, RAB10, RBM14-RBM4, ZFP36, LRP10, GOLGA7, MRM1, DAZAP1, FNDC3B, AIMP1, TOR4A, MCOLN1, ZNHIT1, CD46, RALBP1, DPY19L3, ANXA1, CLASRP, DCAF6, EMC4, GRIN2D, GTPBP1, CAPRIN1, SLC25A43, WDR37, TEX22, LAMC1, PCBP1, CDC42, COX7C, SCUBE3, COL18A1, C1QTNF1, BROX, PML, ATP1B1, GMPR, GATAD2A, NFAT5, ITGA4, FMN2, CYP2U1, LIPG, ZNF618, PRELID1, AHR, LENG8, DPYSL2, NFE2L1, AGO3, ADCY7, NBEAL1, JADE2, RABGAP1, CMTM7, INSIG1, GANC, YTHDF3, EGFR, CRIM1, SLC3A2, NSA2, FHIP2A, POLR2K, XPR1, TAF15, GSTK1, SLC38A12, NAV3, SUSD3, TEAD1, FOXK1, FAM20C, ANP32B, PRRC2A, PTK7, MICA, USO1, LRRFIP1, MAGED1, TIMMDC1, CD276, ARMCX1, GSE1, MR1, PITPNC1, KCNQ5, SOX12, GNL3L, GPBP1, KLHL32, HDGFL2, LRCH1, BEAN1, SNTG1, HERPUD1, BMPR2, CNOT8, CARM1, FOXF1, IRAK3, LPCAT2, WDR5, MT-CO1, GPAT4, KDM2A, MT-ND4L, PCDHGA1, EIF3B, METAP1, MAST3, RNF220, AHSA1, PRMT1, G3BP1, GNA11, FXR1, LRRC8C, KDM4C, IFI44, TOR1AIP1, SLC35C1, RNF14, PRRG1, MMP2, GNAS, SPPL2B, SOCS5, PARP14, SPTAN1, RTL8C, PSMA4, DOT1L, VMP1, UBA2, PNKD, STXBP1, SLC9D1, TSPAN9, FRS2, SEC24C, ARL2, MAPK1IP1L, WNK1, UPP1, UTRN, ARRDC1, DR1, SPCS3, MICOS10, CMPK1, RBPMS, FBRS, DAZAP2, H1-0, TMX2, DBNL, ABRACL, ZNF264, SDCBP, ELAPOR1, WIPF2, CTNNBL1, EMD, RPUSD2, TRIM38, PLEKHM2, WTAP, RNASEK, GOLT1B, IPO5, ATP1A1, CROCC, SLC27A4, H4C11, KIF2A, RTN3, GPR107, RELT, EIF3M, TCEAL9, CCDC50, LSM14A, AKAP17A, PRRC2C, CNP, COPG1, CTSA, PPP6R2, COLGALT1, CLIC4, TLR3, NOP53, TPBG, IQGAP1, ST3GAL4, TMEM87B, CBFB, LRRC28, TBCD, WFS1, CUL4A, IL13RA1, SFXN1, PCGF3, FZD2, HIC1, SEH1L, CTSL, ZCCHC3, LAP3, MGST1, UTP4, GLIPR1, UBAC2, RNF2, UBE4A, ACTG2, F8A1, ARAF, GPR137B, TCF12, RSAD2, RNF187, DIP2B, IPO7, PROCR, SLC30A5, METTL9, PCGF5, DSTN, ZBTB38, RAB31, UBAP2L, OGDH, NFYC, RBMS2, DYNLL1, NBDY, NUP188, RPN2, HSP90B1, C6orf89, CDYL, BANP, ERGIC1, PHACTR1, OAF, HGS, HABP4, RARS1, APOBEC3G, INTS10, C8orf33, IL6, ARHGEF12, MAP1B, RPS24, NDUFS8, ITGAV, SPSB1, FTL, PTPRU, ATP5F1C, DCAF10, FOSL2, CACNA1C, BTN3A2, FZD1, ATF5, PSMD3, CEBPB, CEP164, CD81, GPSM1, GXYLT2, HERC5, ADGB, TADA2B, HSD17B4, CDKN1A, NDFIP2, USP47, NF2, COX8A, H2BC5, ASB1, ZDHHC5, FKBP9, IPO9, PRPS1, ITGA2, HEXD, FTO, USP9X, UQCRQ, TRPM4, PHPT1, SRSF3, CUL5, PPP1R21, RAN, OAS1, COLEC11, CALM3, TSTD3P, ISG20, FMNL1, H3C3, PCBD2, SYNJ2, ID1, APOL1, EGFL6, B4GALT2, CRTAP, H2BC17, ADARB1, TATDN2, MT-ND3, SMPD1, CEMIP, PGK1, STT3A, E2F3, NCLN, TMEM248, RPLP1, TENM3, OAS3, NBPF12, ZSWIM8, PPFIA1, HMBOX1, DHX9, PTPN12, PLCG2, NLGN2, CHP1, DDR2, PTPA, SIPA1L1, SUZ12, RCN1, ENDOD1, KAZN, CTNNA1, ZSWIM6, BLVRA, C1S, ZFP41, ARHGEF7, DDX21, TRIM22, RPS12, RMI2, TRABD, ICE1, SRGAP2C, SCAMP1, DLST, ZNF292, CSGALNACT2, SRRM2, PBX3, ATF4, SRF, ANKIB1, GRIA4, DNAJB11, MME, TENT4A, TXNDC15, CCNB1, ARIH1, CRLS1, METTL14, NR4A1, EML1, GSTCD, SELENOI, ATF6, ACSL3, P3H3, MYL6, CSK, SLC17A9, SLC6A6, BAHCC1, TRIO, MRPL37, GRAMD1A, ATXN10, H4C5, SNX29, H3C15, CCDC85B, PHRF1, EDARADD, PMAIP1, LRMDA, MYADM, PRKCE, AP2A1, ITM2B, DTX3L, RFC3, EMP3, SEC24A, SAMM50, NLK, STARD9, MAEA, RABGEF1, TUBA1C, RPS19, EMC6, WTIP, EIF5A, OTUD3, NPM1, LMO4, SLC48A1, RBM6, TRAK1, CRISPLD2, AOPEP, LYN, AP1M1, FLRT2, TMEM106B, MINPP1, PTPRM
